Paper: PMC8733626
Gene lists read by software from the paper's tables and supplementary files (Rummagene). Names were converted to human gene symbols, whatever the organism studied; row order is not kept.

Column: Table_1.DOCX-0-FRHN; fphys-12-809341.nxml--Gene
Caption: peptide (AgRP), proopiomelanocortin (POMC), and cocaine and amphetamine regulated transcript (CART) (Figure 1 and **Supplementary Table 1**)  Click here for additional data file
Genes (12): CARTPT CRH GHSR HCRTR1 HCRTR2 MC1R MC2R MC3R MC4R MC5R NPY POMC
